Paper: PMC11080945
Source: Rummagene, which extracts columns of genes from supplementary tables. Genes are given as human symbols even where the study used another organism, and not in the table's order.

Column: fvets-11-1384028.nxml-Table_4-Symbol
Genes (7): ANKRD2, IHH, DLL1, SGCD, MYH11, ASB2, SIK1
